Paper: PMC8583425
Gene lists read by software from the paper's tables and supplementary files (Rummagene). Names were converted to human gene symbols, whatever the organism studied; row order is not kept.

Column: cancers-13-05570.nxml--Target
Genes (9): BSG, CD276, CD37, CD38, CDH3, ERBB2, FOLH1, KLK2, PTPRC
